Paper: PMC7599770
Source: Rummagene, which extracts columns of genes from supplementary tables. Genes are given as human symbols even where the study used another organism, and not in the table's order.

Column: biomolecules-10-01415.nxml--Unnamed_0
Caption: The MRSA strains used in this investigation are listed in **Table 1**  Genotypes and SNPs in mprF and graRS ORFs of 26 MRSA strainsStrainLA1LA2LA3LA4LA5LA6LA7HA1HA2HA3HA4HA5HA6HA7HA8CA1CA2CA3CA4CA5CA6CA7CA8CA9CA10CA11
Genes (17): CA1 CA10 CA11 CA2 CA3 CA4 CA5A CA6 CA7 CA8 CA9 KRT31 KRT34 KRT35 KRT36 KRT37 KRT38
